Paper: PMC5638008
Source: Rummagene, which extracts columns of genes from supplementary tables. Genes are given as human symbols even where the study used another organism, and not in the table's order.

Column: v1.xml-Table_1-Gene
Genes (10): ACYP2, CTC1, DHX35, NAF1, PXK, STN1, TERT, ZBTB46, ZNF208, ZNF676
